Paper: PMC5458077
Gene lists read by software from the paper's tables and supplementary files (Rummagene). Names were converted to human gene symbols, whatever the organism studied; row order is not kept.

Column: ncomms15382.nxml--Nearby_genes
Caption: Supplementary Table 2. Notably, we identified 16 new psoriasis susceptibility loci achieving genome-wide significance (**Table 1**)  Newly identified psoriasis associated lociFUBP1FASLGIKBKEZNF365PTEN, KLLN, SNORD74CHUKCFL1, FIBP, FOSL1KLRK1, KLRC4BRAP, MAPKAPK5IL31UBAC2, RN7SKP9RP11-61O1.1KLF13TRIM47, TRIM65PTPN2FUT2
Genes (9): CHUK FASLG FUBP1 FUT2 IKBKE IL31 KLF13 PTPN2 ZNF365
